Paper: PMC4978377
Source: Rummagene, which extracts columns of genes from supplementary tables. Genes are given as human symbols even where the study used another organism, and not in the table's order.

Column: supp_jiw244_jiw244supp_table17.docx-0-Antibody
Caption: Supplementary Data
Genes (6): CD14, CD19, CD4, CD8A, IL2, LAMP1
